Paper: PMC5881913
Source: Rummagene, which extracts columns of genes from supplementary tables. Genes are given as human symbols even where the study used another organism, and not in the table's order.

Column: v1.xml-Table_2-Gene_Symbol
Genes (77): ACER3, ACOX2, ANKRD22, APOL6, BATF, BATF2, CARNS1, CCNB1IP1, CD247, CD274, CD6, CEACAM1, CETP, CGAS, CNIH4, CYP1B1, DHRS9, DRAM1, DUSP3, EPB41L5, EPG5, ERLIN1, ETV7, FAM20A, FAM89A, FBXO6, FCGBP, FCGR1A, FLNB, FLVCR2, GAS7, GBP1, GNS, GPR107, GPR84, IL23A, KCNE5, KCNH7, KLHL3, KYNU, LACTB, LCK, LHFPL2, LRRN3, MAP2K6, MARCKSL1, MARCO, MCTP1, MS4A4A, MSRB2, MTERF2, NMT2, NOG, OLAH, PAIP2B, PDE9A, PIGL, PLEKHG3, PLXDC1, PSMD6, PSTPIP2, PUS3, RCAN3, RGCC, RORA, SBK1, SLC16A10, SORT1, TESPA1, TIFA, TMEM204, TMT1B, TNIK, TP53I3, TRD, WASF1, ZNF638

Column: v1.xml-Table_7-Unnamed_1
Genes (56): ANKRD22, APOL6, BATF2, BMX, CCR3, CD24, CD274, CEACAM1, CEACAM8, CFAP126, CNIH4, CNTNAP3, CNTNAP3B, COXFA4L3, CRISP3, CTSG, DEFA4, DUSP3, EFHC1, EFHC2, EPB41L5, EPG5, EPSTI1, ETV7, FAM20A, FCGR1A, FLVCR2, GBP1, GBP5, GNS, GPR84, HEY1, KIAA1671, LHFPL2, LRRN3, MS4A4A, NOG, OLAH, P2RY14, PFKFB2, PRSS33, PSTPIP2, RGCC, RNASE1, RNASE3, RSAD2, SERPINB2, SERPING1, SGMS2, SHOX2, SLAMF8, SLC2A5, TIFA, TMEM176B, TMT1B, VSIG4

Column: v1.xml-Table_8-Gene_symbol
Genes (21): CASP1, CASP4, CASP5, CD44, CD59, CEBPD, CLEC4E, CLEC5A, CR1, FCAR, FCER1A, ICAM1, IL11RA, IL18R1, IL18RAP, IRAK3, KLRB1, KLRK1, MARCO, MMP9, NLRC3

Column: v1.xml-Table_9-Gene_symbol
Genes (28): CCR7, CD24, CD247, CD27, CD28, CD3D, CD3E, CD5, CD6, CD8A, CD8B, CXCR3, DPP4, GATA3, GNLY, GPR183, GZMA, IL1RN, IL2RB, IL7R, ITK, LCK, PRKCQ, SOCS3, STAT4, TBX21, TCF7, ZAP70
